Paper: PMC4993978
Gene lists read by software from the paper's tables and supplementary files (Rummagene). Names were converted to human gene symbols, whatever the organism studied; row order is not kept.

Column: MR-15-27976.nxml--Mutation
Caption: on the histopathological classification, type I tumours are usually low-grade endometrioid cancers, whereas type **II**  Distinct genetic alterations in type I and type II endometrial cancer (percentage is based on several publications, showing only a general tendency) [24–26]PTENKRASCTNNB1PIK3CAPIK3R1ARID1ATP53HER2MSIPPP2R1A
Genes (9): ARID1A CTNNB1 ERBB2 KRAS PIK3CA PIK3R1 PPP2R1A PTEN TP53
